Paper: PMC5070383
Source: Rummagene, which extracts columns of genes from supplementary tables. Genes are given as human symbols even where the study used another organism, and not in the table's order.

Column: 13046_2016_Article_442.nxml--Genes
Caption: We examined the expression of CD44, renal stem/progenitor genes (CD**1**)  Premier sequences and product sizesβ-ActinCD44CD133CD105NanogOCT4CD31CD34
Genes (5): CD44, CD34, POU5F1, PECAM1, PROM1
